Paper: PMC4513380 (part 2 of 2)
Gene lists read by software from the paper's tables and supplementary files (Rummagene). Names were converted to human gene symbols, whatever the organism studied; row order is not kept.

Column: 12859_2015_673_MOESM1_ESM.xls-Humsavar_Fold_3-Gene_Name
Genes (1895): OR10G2 CD27 HTR1D SLC34A1 COQ6 GCG PRP4K FMN2 RPL7A NFATC1 NR3C1 SVIL BMP6 PPP1R3C FARS2 TULP2 ZFYVE9 OR4D11 KIF20B CCDC22 RARG AARD PALB2 ACHE ZNF554 RNH1 DRC3 KRTAP26-1 RNGTT AP1G1 TMEM17 P3H4 NDUFC2 PICALM RBM12B SFI1 BACH1 CHAF1B TMEM52 ACADS PYY CRELD1 TMCO4 SPATA17 CACNG1 BRD3 WDR88 IFT74 ABCF1 CNDP1 SNX19 HASPIN KRT25 MTPAP SLCO5A1 SRRM4 HEATR3 XPC RNF19A TECR NWD1 FCRL3 IFI16 SCAF8 OR10A6 CREBBP SIPA1L2 LMBRD1 HIPK1 TMEM86B ARL13B PILRA TASOR INO80D HNRNPA1L2 PPM1F EDRF1 MANSC1 PHACTR1 PDE3B ALDH16A1 AKAP17A RFX7 SSTR4 PSEN2 DPP3 CCDC78 PRAP1 GNE TRAF1 DOCK7 HSPG2 SLFN14 IP6K3 ALPP EIF5A2 MRPS2 ZBTB8B DDX54 CD163 KRTAP13-2 PDE4A TRIM15 TTLL12 UMPS SDHAF1 FOXP1 SLC22A25 POLM ADH4 RBP3 MCCD1 CH25H LRRC8E TRIB2 IRS1 GABARAPL2 LGI2 MAST4 RUSC1 GPR137C UBE2C MVK IPPK SORCS1 EEF2KMT ABCC1 KCNT2 DMRT3 UBA7 SLC6A19 INPP4A USP21 CCER1 SLC16A10 SULT2B1 ESF1 CCDC124 CABS1 CENPN PTGFRN TMEM132C CPN2 MMP2 CAPN5 MRPL44 PAK6 CALR3 UBA3 TLN1 AARS2 SLC15A4 SUSD2 CPOX APC2 MAST3 CD8A CDKN2C AVEN DEAF1 ZDHHC17 SULT1E1 CECR2 GKN1 APIP FAM124B TGM3 BOLA1 GREB1 SRC MINAR1 SLC13A4 ADCY9 GAL3ST2 SRGN LRP6 GRM1 SCRN2 SDF4 MTX3 LIFR JAKMIP2 PELO SCN11A SLC16A8 RNASET2 CLOCK ODAD3 UCP1 ZMPSTE24 MRPL2 RAI1 PRRG1 TAAR8 HCAR2 ARSK SIPA1L3 CD177 TBX4 IFI44 C8G GOLM1 STAB1 DHX9 COQ5 NOLC1 EPO RPP30 IARS2 AKAP6 CERS3 DGCR6 BSG GPR15 SPOCD1 STAT5B CUEDC1 HCN3 BFAR COL6A6 IGSF3 ZNF385D PNMA1 OR2F1 PCDHGA8 CGRRF1 NBN SGPL1 HSPA2 AADAC NIPBL MPRIP CRPPA AP2A1 WNK2 OPRM1 NTN1 POU1F1 TRAPPC2 AGRN SDR42E1 HTR3C MYLK4 CDH13 MED12 OR5P3 FGR SEC24A CYP2W1 ANOS1 PKHD1 GPR45 SELP PIGZ GNAT2 PLXDC1 CHERP AIG1 ADCY3 ZNF24 MGME1 PLP1 MAP3K5 CIB3 SCFD2 MBTPS2 SMIM20 RNF39 WIPF1 ACTN2 RFWD3 SOX10 DGKE LRRCC1 PCDHGA9 MCM10 HNRNPC LRRC56 PITRM1 LHB ERLIN2 CLEC11A ZG16B OR2H2 PRKCG ATG10 POU4F2 TOPBP1 TMPRSS11F SCTR RECQL TFB2M KRT83 RBM44 CSK BTK IGFLR1 CPPED1 OR2D2 VSTM4 TMEM209 CYP11B2 USP20 PRKCI OR12D3 ALX4 NUAK2 UGT8 MAN2B2 DLGAP2 ABCA9 PPP1R1A ASCC1 LIN37 TEKT5 SLC38A8 MRPL10 AAMP FXYD5 NEXMIF CRYBB3 ZNF426 KRT34 PYCR1 CNTNAP1 PRLR ZKSCAN8 HSD3B2 ARHGEF15 DDX51 HIVEP2 EPRS1 FHL2 OSBPL6 ARHGAP26 MSI1 LRP4 SLC9C1 PEX12 TRMT61A KIF17 FBXO30 EI24 TTC29 NIFK RETSAT TMOD4 KLK4 EMD ZNF613 SLC25A41 NOSIP NSUN3 TRIM23 CDC25C LSG1 LENG9 CDK2 ZNF208 GLT8D1 HOXB13 TAS2R39 CYB5D1 ARID4A ASIP TYRO3 TENM4 COX7B2 DARS1 MRO ATG2B PSORS1C2 CCDC174 GPX5 TGM1 CPA6 OR11H4 OR5H2 LTA CKM OR51B4 VSTM1 ANAPC10 FAM151B ENGASE ESPNL HAAO ACSM3 CFAP263 RAC1 FNIP1 CRELD2 MMADHC ANKRD26 SLC22A12 IFITM2 HMCN1 ZBTB32 USP35 RIOX2 SPATA4 GPT IBTK OR6C74 ZNF462 OMD DNAJC13 SMAD1 USP44 TMEM143 DOCK1 MTA1 ZNF526 CGAS QRFP MYH1 BIRC3 QSOX2 BTNL9 TLL1 ZCCHC24 FAM110A CALU CACNA1A OR5P2 GABPB2 PDLIM1 INSC SCCPDH ZG16 GLB1 CLEC5A BANK1 ANXA9 ZNF281 MIS12 PHF6 ELANE DPY19L1 ADAM19 PRTN3 ADGRG1 KLB RPL22L1 RAB27A RTP1 FZD5 CLRN1 SPRR3 ZNF592 AK7 MYBPC1 THTPA PMF1 SKIC2 LOXL3 HSD11B2 USP16 RBM43 KRT3 HMGCL C1QTNF5 SLC27A4 EIF1 C18orf54 ADAM18 FUT2 INSIG1 OR8D1 PTPRA NR5A1 PIDD1 LDHD PTGDR FSTL4 SLC24A3 CHMP4B IVL SUMO3 RP9 CYP4F8 CFP CST3 QSER1 HSP90AB1 MAEA ARF4 ADORA1 ASB15 E2F8 UBP1 GATA1 GHR NFXL1 MRGPRX2 TNFSF11 TBC1D25 ZGPAT ACD UNC5CL EPB41L4A DUSP6 ZBTB41 GP1BA HADH CCDC116 WDR17 FAT1 NSRP1 ZNF616 TMEM182 BCORL1 ACSM2A NID2 HSPA8 SPOPL MRPL27 NEK2 ARMC5 HOXA1 PWWP3B FAAH ALDH1A3 FTL PIGG E2F2 GCLC PNPT1 LZTS1 PPP2R1B ANKRD39 FBXO21 CAMK2B GSTM5 IQSEC2 ZNF317 COL9A1 PNMA5 NLRP6 TTC7A DOCK8 OAF SENP7 HEXB KIT BRSK1 KLK10 OR5D13 TMEM161A NPFF TICRR PRDM5 ADARB2 NUP205 ADAMTS15 PNPLA2 ASPHD2 OR51B5 CCDC63 CRADD SLC7A4 VAV2 DHX57 TGOLN2 MAPK11 RTN3 LIG3 SLC7A10 PRKD2 SLC16A6 ZNF774 RRP1 ILKAP GRIA2 TNFRSF10B KLRF1 FIGNL2 CLIP4 RAD51AP2 SLC25A40 CD160 C2CD4B IFT46 GIMAP8 GTPBP4 PNP TMPRSS5 SLC7A2 FBF1 SLC49A3 CORO2A OR1S1 KCTD17 DCAF17 SLC28A1 DUSP16 ARHGAP30 CC2D2B PABPC4 MLPH CDC73 SHROOM2 GHRHR SLC26A11 FSHR FRMD7 LRRC61 MYBPC3 ZNF425 VPS25 OR10P1 CNBD1 PEPD SERPINB11 CHIA ACCS LMTK2 AR CHMP5 NGF CRYZ RCBTB1 LYVE1 SS18L1 PKP2 TRAPPC10 OR5D18 FNDC7 CAVIN2 LRRC14 ACOT2 IDS ZNF614 ZNF286A SBDS PCSK1 FLRT3 CEP170 ANTXR2 KRR1 ZNF217 TTC9B TMEM144 OR5L1 ZDHHC19 FYCO1 CYP20A1 POGLUT3 NYX RP2 ARHGEF11 SLIT3 THBS4 TRAF3IP3 CNTNAP2 OCSTAMP HSD11B1 PAX2 ACOT9 CYP11A1 UNC5D ZNF599 MMP19 ANGEL2 SLC15A2 LNX2 ZMYND15 POPDC3 TSPAN17 CD101 DSE PDHA2 FDPS ZFC3H1 NCF4 KRT39 CHADL RLF TFDP1 TBC1D14 DCAF6 NOTCH3 PRR7 PIP5K1B NUMB GNAL ZNF595 SMARCD3 FMNL2 TM6SF2 PNMA8A NRK SPTBN5 HSD17B12 OSER1 TTC12 ZNF608 FOXC2 ERCC1 ADAMTS14 CDHR3 LRRK2 RFX5 SLC39A11 WDR83 ZMYM1 LTO1 MAPK3 RTP2 CABP4 UQCRC2 SERPINA6 HLA-DRA COL12A1 DIP2C TIPARP MBOAT4 OR5AK2 SNU13 MAGEA4 CES5A METTL17 POLA1 SLC35D1 PLK2 NSD1 GPN2 GPR179 RNF43 PROZ CCDC181 ZFP91 SLC37A4 TMEM51 EFHC2 CHRNA4 TPM1 ZNF688 PDXDC1 BCL11A SLC6A18 CDCP2 UAP1 SLC8A2 SAMD7 KRT5 RFT1 FLNC CERT1 NECAB2 OR8D2 KLHL25 MAP2K1 FABP4 BRD4 BPIFB6 SFT2D3 ESCO2 RAB3D RWDD4 F2RL3 MGAT5B FREM2 ACLY TBR1 SEBOX AKR1E2 ZNF569 CDKL4 PCSK9 GCLM SLC52A2 UAP1L1 CNTROB NFU1 TAAR1 TMEM184A CAPN1 CCHCR1 LCNL1 ORAI2 ABCC6 HEBP2 QTGAL ZFAND2A GALNT1 ERBIN ERMP1 HRG CA2 NEU2 CIB4 SACK1C VPREB3 ANKFN1 PARP1 CYBA ZNF71 NMD3 APOBEC4 ADTRP TEX15 TFRC AVPR1A CHAC2 CETN3 GSN METTL23 PTDSS1 NRSN1 WAC NEK5 ABCC2 TWF2 PRSS48 TARBP1 GML NDUFAF6 EXOC3L1 PI3 GTF3C3 STING1 MGAM PALM PPY RAD23A MUC13 OTULINL TOB1 POLE4 ITGB8 TIPE1 FUT3 EXO5 RABEP1 PKDREJ ZNF597 UBR4 SYCP1 RUNX1 DHCR24 SGO1 ZNF667 SLC30A9 F13A1 STARD5 KCNH6 MATN2 ZER1 NUCKS1 IFIT2 DCHS2 RNF135 WNT7A PPAN PMVK SOD3 RAD52 IL18RAP PMFBP1 TMC6 RNF126 GALR1 UTP23 PRKCB CD300LF A2M ZNF256 MOXD1 FKBP8 ZNF432 KNSTRN MTRF1 GSTO1 ZNF572 TTC5 CD2AP CLEC10A C21orf91 STAMBPL1 MUC22 UBN2 JDP2 OR5M9 IFNW1 KCNK5 HLA-A SNAI2 NOL6 UBE2U BCO1 HEXA PCSK7 MTMR11 DGKA TNC NTNG2 CADPS2 TSPAN11 MYO3B LAS1L NUDT13 MYOD1 ACBD3 RAD54L2 NIBAN3 SLC5A11 NUFIP1 ATP6V0D2 SUV39H2 NLRC3 ZNF598 DUSP12 KRIT1 TBX21 AP5Z1 ITGA11 TRIM13 RIMBP2 CYP2C8 PALM3 NOS2 KRT28 MYLIP FSCB ENTPD7 FABP3 BRDT ZNF215 SNX27 FAAP24 ANKRD13C DACT2 WFDC1 PPP1R26 RRP9 CDK5RAP2 TSPAN2 NADSYN1 TNNI2 SLC27A2 AQP8 PMEPA1 FAHD2A SGO2 BAHCC1 TMEM120A AFG3L2 ZKSCAN4 INHA LGI3 HMGCR TPT1 WHR1 SERPINE3 PRKCE SRM SLC15A1 TAS2R9 LRTM3 DLEC1 SCO1 GPR119 TESK1 RGS16 REST DNAJA3 PGK1 RNASE6 MAPK8IP1 ELSPBP1 UBE3A OCIAD2 AGTR2 COL7A1 NMB PEBP4 BZW2 SPPL2C ZNF772 NAXD TPCN2 MEN1 HAUS3 ECD ZNF169 PRPF3 PCSK4 NPM3 ALAD SEMA5B SFMBT2 SLC52A3 ADAMTSL2 MESP2 KRABD3 CLCN2 TECTA CASK ST8SIA3 SPTBN4 GRM4 OLFM4 ZFYVE26 TEAD3 ARHGEF38 KRT1 NUDT12 MAGEB16 COX6B1 ADAM32 EIF3M FUT1 MCUB USP19 CCDC102B SLC16A2 TAB1 OSTF1 CDC27 MAGOHB TMOD2 CORO1B MOG DBF4 COL11A1 CAND1 UTRN CCDC50 NOSTRIN RBBP8 FOXE3 OXCT2 IGBP1 DMXL1 PSAPL1 KPNA3 ITPR3 NEK11 KCNAB2 TRIM28 GEMIN4 RECQL4 ANXA3 MNS1 LCE3D PAFAH1B1 TBCK MKRN1 ELOVL2 SLC34A3 FANCM GSAP SLC25A19 NXPE2 OR1J1 SPECC1L ASB10 VASN AAK1 ALK REXO1 FRMPD2 JUN SCO2 AKNA CGNL1 UBR1 BBS7 CNTN6 CD1E ZNF436 ZC3H12D UBN1 CDC42BPB ZBBX OR1D2 SLC9C2 DUT ITIH5 APOC4 KIF9 SUGP1 AFP AXIN1 MGAT4C RSPH4A AADACL2 BANF2 ELMO2 DCLK3 PGM2L1 MRTFA AGTPBP1 HS6ST3 SLC22A5 RIPK1 MRM3 PLD4 NAXE CHAMP1 TMA16 ZNF687 LRGUK SLC38A2 FNDC8 FTSJ3 MXD3 PVR ACOT4 PRICKLE3 SCN1B ACY1 CENPL NAA16 FOLH1 PLEKHA8 IRF2BP1 CDHR2 VAPA IWS1 IRF6 DSC2 CCDC28A DPPA4 USP29 CD164L2 ADH1B PROCR TLN2 ELP4 SAPCD1 FAM110B KIFC1 ANKRD24 ACSL5 NEIL3 TCP11L2 ANKUB1 PIH1D1 KNDC1 OR8I2 WDR31 SUCLA2 OR4N4 PPA1 CDC42EP2 RPS19BP1 ZCWPW2 ERC1 THNSL2 SLX4IP OR1A1 NGRN CXCR1 APOF MYH3 SCRN3 HDAC3 LZIC CEP70 DPEP1 AGPAT1 CDC23 NCOA5 IL17REL ATG4B RIPK3 KNG1 HOOK3 CDKAL1 SMOC1 ZDHHC6 AVPR2 NCSTN KLRG2 TNIK GRIN3A CER1 PPARGC1A ZNF783 LRRIQ3 ST7 DPP7 ATG9A POLQ ATP5MC3 SCARA5 RHCE SPAG6 HAVCR2 OGFR CARD11 SLC25A33 SORL1 SPRY2 PHB1 CTNS PDZRN4 KCNK17 KRT36 GREM2 VWF TAP1 TRIM9 FBLN7 GMEB1 TET3 FZD6 ERCC8 FLCN PSMA2 MMAA MCHR1 GRIN3B SLC24A4 DCST1 CAP2 GTF3C1 SCRN1 LRRC52 FXR2 THEM4 EVC TEK DAZAP1 FXR1 FRYL OR8J3 SH3PXD2B SYT10 MRPL58 IFITM3 ZNF629 FGF9 DNAAF4 EIF2S3 SLC46A2 RFX6 ZNF648 KRT4 PRSS16 PCDHGB3 ADAMTS16 SMYD1 COL22A1 OSBPL9 SSRP1 RPS6KA3 ZNF606 MCCC1 OR4N5 RHO GALNT12 PIP4K2A MMP9 COL3A1 UTS2R PLA2G4B FAM186A XAB2 DPY19L2 AFF4 SYT16 RAG2 DYM CTSD DHX58 ABHD16B ZNF282 TBC1D9B PRAG1 MTTP APOBEC1 PGR SRBD1 CLEC4F B3GALT6 HSPA5 RASA4 RASL10B MPP7 SACK1G MRPL37 PI16 RNF6 SUCLG2 ESD DNAJC12 SYDE2 CSF1 ATL2 GSDME HESX1 AOX1 SMARCE1 QSOX1 SMG1 DERL3 NRSN2 TGFBI MPLKIP RPS6 TMC1 STPG2 PON2 EIF5B NOM1 ZBTB8A DISC1 ZNF503 IL9R MFHAS1 ZFPL1 PFDN1 MYL6 NMI OR5B12 CNMD IFNAR2 OR3A2 NACAD RUNDC3B COL4A3 COL20A1 DHDDS FDFT1 KIF6 GOT2 KCNK15 SERPINA11 GFRA1 H3C15 PIWIL4 MCC SYCE1 INPP5E DNTTIP1 PAPSS2 CHD7 NEUROD4 EEF1AKMT3 FCSK MRPS27 ZCCHC9 IGFBP3 LDLRAP1 KRT15 PTGER3 CPNE1 PRKN DMD RNASE7 FLG2 DHDH CYP3A43 IL38 NLK ZNF571 ACAT1 ANKK1 SHBG MICALL2 RRP8 ZCCHC7 TAF7 AMTN CAPS2 GCSH DENND2A ZNF292 CDK12 MRGPRX4 FMR1NB SYNPO2L BBS1 PKP1 PDSS1 FAT2 ELN EVI5 HS3ST4 PCDH11X OR52E6 ADSL IRF8 KCNA10 NPHP3 CKAP4 ULBP1 SYT4 CLDN14 WRN RBP4 EFCAB6 NOL9 PER2 TMEM260 EBP SBSN DOC2B CDC20B NUBP2 OR13F1 KLHDC7A SERPINF1 GAB2 OR2AG1 TAF4B CARD9 CLEC1B SLC71A2 FANCF CEACAM5 RSAD1 GNRH2 UBA2 RIPOR2 PCDHA9 FAM217B YY1 OR2W3 DYNC1I1 BPIFB1 SHD ZBTB40 IRX5 TTF2 MPC1 LGALS3 TRMT5 BHMT CEP164 G6PD TYK2 MRPS12 RUSC2 ERCC3 ERICH1 SLC4A1 GIMAP4 STX11 KRT7 TTC21B OR4B1 INHBC FOXP4 OR1J2 SDHAF2 CYP19A1 TUFT1 GRK1 TMEM125 RCOR2 VSIG10L RCBTB2 KRI1 RHOU L1TD1 ATP6V1C2 RPP38 B3GAT1 VCL INSL3 SLC39A9 SIX3 ZNF354C ADAMTS4 ACTR3B OR2Z1 UHMK1 ICOSLG DHRS7 CIITA CEP250 CNTNAP4 TNNT3 PECAM1 SHARPIN PLN TMEM129 TMEM175 ARID3C MRPL35 SNX20 LPIN3 NUP42 RREB1 MAST1 CFAP58 FAM120C KCNC4 DCDC1 TOP3B GJA5 NLRP12 ST8SIA4 NAPRT DKKL1 MYL2 KLC4 DZIP1 FOLR2 STK26 MC3R OR10G7 IBSP MFF HLA-DOB RNF40 ECHDC2 ZNF565 ZNF76 SH2D3A IFT140 LGMN MTR SPATA19 ZCCHC12 DSCC1 SPINK8 PPIL6 LRIT2 ADAM28 CHST8 OR4C11 EFNA3 SCGB1C1 SPMIP9 TLR9 PCSK1N REEP6 CENPH NUP214 CDC14A CAPN10 RPS6KC1 MRPS22 TST PTPRN2 MLXIP CTSG KCNH5 STRADB HDAC6 MCEMP1 KANSL2 CCS PLOD3 UBAP2L ATPSCKMT PJA2 ZNF676 ASNSD1 PLEKHA1 ABI3 GLRX5 MUC20 LAPTM5 ATP8B1 EHD2 PLEC EXTL1 PLCG2 EFEMP2 SLC19A2 CSPG4 CACNA1S LEFTY2 GCA MSH2 PXDNL LGALS2 NRP2 GRIK3 ATP2C2 ATP5MC2 VPREB1 MAP2K2 NEK1 CDON ZNF555 UROS TMX4 MS4A10 RAD51D FAM177B MAP7D2 TLR7 WDR4 PER3 TUBGCP5 SLC39A13 BCL2L15 MMP12 ACSM5 SLITRK1 ZNF77 MOS PSMB6 MRPL23 CDH5 ADCY8 SLC25A32 NIPSNAP3B GKN2 SLC29A3 DNASE1L1 TPGS2 FAR2 HMGXB4 GLRB PCED1A PRR14 TUBD1 HK1 POLR1C NOP2 CAMKV KLHDC10 SH3BP1 FCGR3A CADM4 HLTF MNDA UFC1 LRRC8B WWC3 DNAJC5G OR6Q1 PRDX2 GRHL1 F13B ACBD4 SURF2 ACTR1B ELF1 EPX GALT RBBP8NL ZNF407 NRXN2 ATP6V0A4 ACTRT3 ARFGEF3 C1RL ELP5 KLHL38 ATIC ZNF79 NT5C2 F10 ATP6V0A2 NLRP3 LY6G6D CLN3 AHR HACE1 ZNF777 NKX2-6 RPGRIP1L GRK6 ZNF23 SKIL NTSR2 HSPB1 CX3CR1 ZCCHC8 JUNB WDR12 PRPF31 ZNF212 DLAT MAP3K21 OR8U3 PPP4R1 AK8 MYO5B PRKCD GATA4 FCN2 F5 ALDH5A1 PTPN4 DOCK6 MORC1 MYH7 KBTBD2 PLXNB1 NRL PRNP TSPYL1 TBL2 ADGRL4 DNAH7 CTNNA3 PAPSS1 NRCAM RNF181 GDI1 VTN POU3F4 ASB18 ZKSCAN1 NYAP2 FAM124A GABPA MAOA STARD3 KRT74 CDK8 OR10Q1 H2BC14 SLC10A6 TTC17 ACP1 GUF1 ACRBP PTX3 MAP3K6 SLC17A7 CPA2 BCL10 THBS2 ATP5F1A SOS2 FAS GAL3ST4 BAG5 SWSAP1 VWA2 GCDH KEAP1 TTLL10 RNF168 LEF1 OR2AG2 FBXL14 BPGM ZNF638 KEL ADAM22 CRYGA IGDCC3 TMPRSS11E CXCR6 FRMD3 CALHM1 FCRL5 CTSF PIGK IFNG FOXN1 GBX1 KIF2B RNF115 WAPL SLC26A4 CIBAR1 DAPK1 POM121L12 CIC ARSA ADRA2B OR10AD1 CCDC8 TCP11L1 ITIH2 MLXIPL ALS2 CLIC5 EIF2B4 OR56B4 PRKACG EPS8 MRPS28 CARD14 PPM1L SYT9 HCN4 PSMF1 CEACAM18 NPAT GGT6 ADH1C CDH11 SKAP1 FAXDC2 TEKTL1 ROS1 MTFMT DSG2 ZMAT1 VDR ANO7 CELF6 PM20D1 ADGRL1 ZNF653 PLA2G2A TFF2 PIP5K1C PPIC KIAA1143 SEC31B RIPOR3 CTSK XRCC1 SOX3 CD320 NCAM1 EDDM3B FMO4 PPIG MLX SLC35B2 AVPR1B ATP1A2 GPR142 ALKBH1 OTOL1 ENDOU POLR3C CD300LG TDRD6 TINAG GCC2 SCAI SHPRH GTF2B SPIN1 RAD21L1 ZNF48 DPEP2 GABRE ITIH4 GUCA1A XIRP1 MRPL55 CYBB EFEMP1 ZNF750 FOXD4L1 PNMA3 DYNLT5 USP3 SMC2 SMARCC1 PREX2 FGGY DENND5B MID2 NDUFV2 TBX1 TMEM79 OR10G9 TFAP2B RPE65 OR5AN1 OR2L3 NOC2L DIXDC1 PLD6 PSMD13 WDR18 VTA1 EFCAB14 LAMTOR1 DIP2B DHTKD1 ZNF775 MBOAT1 PHEX ARL6 GRHL2 YES1 PDCD1 TCF3 FOLR1 PLEKHG4 DPY19L3 LHFPL2 DHX8 SERPINB13 ATP5PO ARL14EP DECR1 DZIP1L MAP6 APBB2 ACIN1 MYPN CNP KISS1 HCN1

Column: 12859_2015_673_MOESM1_ESM.xls-Humsavar_Fold_4-Gene_Name
Genes (1894): NAA10 PLA2G6 TTBK1 ISLR LRP11 ZCCHC2 OR9G4 CYB5R5 AAAS PDHB NAALADL1 BCAN ESYT3 SORBS1 SPRR4 TMEM165 TOX TMTC1 HDC MINDY4 MAP1S KCNK18 SNRPE ICAM3 TMEM45B KANK2 METTL5 KCNA5 EIF2A PINK1 STEAP2 WFDC8 OPHN1 CALHM2 MC2R PLEK RBM20 PER1 HSPA4L TTYH2 ERBB4 VN1R4 CMKLR2 APBB1 PCDHGC5 SGK3 ITGAX TENM3 ST14 PDZD4 FADS3 HPRT1 KLHL32 HHAT MICAL2 AOC3 SOWAHB SLC22A8 CARMIL1 ALPK1 OR6A2 SENP3 SDR16C5 AVPI1 TBCC GBE1 SLC39A4 SPSB3 NR1H2 UNC13C POU6F2 OAZ2 GP1BB SIX4 CD7 FUBP1 MCF2L2 COL13A1 OR5AU1 ANKRD31 RALBP1 GSTA1 METTL4 ANKRD16 SERPINB1 KRTAP9-9 URB1 BIK EMC1 SEC14L2 NDFIP2 MMP11 OPLAH CHRDL2 LPL PPP1R10 AUTS2 SPACA3 MS4A8 TMEM127 TM4SF20 DAD1 PRKCSH CSKMT KRABD2 NCOA2 MGST2 NOCT SNAI1 SETD1A SERPINB8 DUOXA2 GAS6 HLA-DRB5 TCHP SH2D7 IFIT1B MR1 NLRP13 ANO2 ALDOB NWD2 RIOK3 RPTN RAD21 EML5 OR7D2 GARNL3 MEI1 RAD51AP1 LYRM2 POLR2A LIPA ANGPT4 TNIP1 EFCAB7 CYP4F12 ADRB3 SLC22A1 CFAP70 APBA1 MRPL18 PUS7L HDAC2 CDK7 LTB4R FASN PDCD4 DDC EPHA4 GPR101 SAT2 CD40LG AKT3 ZAN BCR RASAL3 MAP3K15 RGS12 ABHD14A RENBP AGPS LEMD3 RAX CACNG2 GJA3 HERPUD2 TMPO CYP4B1 PIGR PCDHB16 CAMK4 GCNT7 SOX17 PITPNM2 GNL3L UBXN8 SPTA1 CHUK GTPBP3 NDUFA6 FAM184A GFPT1 PEX7 LUZP2 PCDHB2 ADH5 RXFP4 SETD9 ESX1 ATP2A3 RASGRP4 CDCP1 TLR1 OR6V1 TCEAL1 ABCB4 SDC3 XPOT SLC2A10 PIAS2 SEH1L HLA-DQB1 BHLHE41 CLMN CFAP44 LY6G5B GALNTL5 ATP1B2 PDYN DNAJA4 CLDN7 CATSPER1 TUSC3 KPRP LDLR WWOX EHMT1 CDIPT CNGA4 LBP GPRIN1 THAP8 GRID2 LMF1 HSD17B8 MYOZ2 CDR2L LRRC17 ATP13A4 GOLGA3 CFAP45 AIFM3 JAK3 TUBB1 PRKDC LALBA IL1R1 NXPE4 AKAP10 OR1G1 BAP1 ONECUT1 SSTR3 CTC1 BMP15 SLC25A37 USP46 CDC20 FRMD1 TAS2R10 POLE MVP ERAP1 CATSPER4 OXER1 BANF1 SLC35A5 SPARC ALS2CL RTL1 BICD1 BRWD3 VRTN CSN3 TMEM244 MIS18BP1 DIO2 CCDC157 CST5 UPK1A HEMK1 HCRTR2 TTI2 TOR1A GUSB SNAPC2 COL26A1 PEX14 IKBKB SERINC1 TRERF1 RBM41 PATJ OR10Z1 OTX2 RNF138 OR4C16 NAAA HTR5A ANKRD34B CACFD1 FAT4 BTN2A2 PSMB1 TBC1D7 CDSN HACL2 MIB1 ZDHHC2 GCAT NCR3 BYSL FDXACB1 NDUFS2 RHBDL2 TMEM183A PDE6B NFASC DUSP23 NUDT6 DGKQ CLK4 PRAF2 HOXD11 SMC4 FAAP100 TRAT1 DPM1 LBR UBE2J1 KCNIP3 EHBP1L1 PRRT2 B4GALT7 PYGB EXOC2 UNC13A SPINT4 SARDH NUP88 HTR2C SLC4A8 XPO7 ZC2HC1B C8A RAB33B KBTBD4 CNTF ARHGAP29 TMEM25 TERT SCAND3 KCNB2 ADGRG2 SLC39A8 NOB1 SLCO1B3 IL4R ASS1 PROKR1 ISM1 WRAP73 NLRP14 IDUA SMARCA2 GUCA2A PLEKHA6 ANKRD13A PLA1A PDE6G TCN1 OR2C3 CNGB1 KYNU ENTPD3 HDHD3 ZBTB39 CACNA1D RNASE4 SUMF1 RSPH3 DOCK5 IGF1R SMC5 GGA1 TXNDC8 LIPG TMPRSS11B HSPA1A MYH11 CDC34 MAP3K1 IER2 FNIP2 PCDHA2 ULK4 AMER3 IER5 RBM4B PPP4R2 KCNE1 MAPK7 HLA-DOA ZFP28 CAMK1D PARP2 MTMR14 ICAM1 PRRG3 IFNB1 ZCCHC4 BBS12 TMEM50A CLSTN2 PAM TEKT4 SIMC1 CYP2J2 HMBS CDK13 COL9A3 BMP1 OR51B6 SLCO6A1 TMEM59 COL4A2 ARHGAP4 DENND4A BPIFB2 EGF NSMCE2 ADAMTS20 SREBF2 HOXA4 COMMD3 CNOT9 OR8B2 TRIM37 DSP FNBP1 RFC3 C4BPA PKHD1L1 CHSY3 FBXO5 TRMT13 MAP3K14 NAF1 COX14 ORC2 SLC6A3 EFTUD2 SRSF1 CD44 CCDC86 CIDEA SLITRK3 UQCRC1 DYDC2 COL8A2 SEC24C ISLR2 RAB38 SIRT1 DUSP7 CELSR2 IRF1 ADH7 ETV3L GPR108 CYP2B6 NLGN3 ZBTB49 ARSJ APC FOXR2 OSBPL3 ANG C2CD2L SPINT3 PM20D2 SUSD3 AP4B1 RPRD2 GART TCIRG1 NCOA6 SLC4A3 BSPRY VEPH1 TMPRSS9 IFNAR1 LRFN2 TENT5C CAVIN1 IQCK TMEM207 MAP3K3 FBXW10B MEA1 TMEM63B TRIM14 ZC3H8 TP53I3 TMEM102 SLC25A15 AGXT2 CCDC183 PRRC2B DYNC2LI1 STK11IP NUTM1 SMDT1 MROH2B CEP85 GNS TUSC1 CELSR1 HSD17B3 SIX6 PPARA PLK3 ORC1 RNF212 FCRL4 C1QB FBLN2 KCNK13 GRM6 TGFB1 BBS10 ZNRD2 TMEM94 C3 TAAR9 OR10J5 TF AANAT SGSM2 TNFRSF9 COX15 GALM LY6D GFM1 KRTAP12-3 LRP8 ADRB2 COL4A4 YY2 AACS ANKRD29 SH2D4A TMED3 AGMO TNFRSF18 TSSK4 ANKRD33 ACAD11 PKNOX2 OR6C1 PGLYRP1 CBR1 THAP7 CYB5R4 CDC25A ITGB5 CYP3A5 KNL1 ESRP2 ROM1 NPY1R POLK CCDC28B SHROOM1 FBXO47 TEKT2 SDAD1 TSPAN12 OR4C6 CEACAM4 SGCG SPON2 USP53 RAB3GAP2 BLCAP MKNK1 CHIT1 RTKN2 PROS1 CDA C1QC SNCG CAGE1 OR6N1 TRAF4 MIA2 CHDH HYAL4 PLCG1 SIRPB2 EIF3B SPTLC2 TERF2IP SLC15A5 FATE1 PLEKHG2 OR2T8 ARSF SPTBN1 ATF4 WASHC5 GATA3 GPX4 IFT43 PLEKHM2 SRSF4 MIDEAS TES SAMD3 PCDH12 BMPER AKAP12 P2RY12 DAGLA PPP1R14C SPTLC3 TTC16 MYL12B WDR25 COL9A2 MTIF2 ME2 STK40 TPM2 IL17RB PRIMA1 RPL14 EPHA7 HTR1B TBCD SELENOP CCNI HSPA12B CRAT TBXA2R RBMX2 SHANK1 NCAPD3 MSLN CYP4V2 CP NSMF RAB20 GLUD1 IMPDH1 CCL25 CHM HSF5 SCGB1D2 MFN1 TENM2 PCDHB6 TKTL1 TIRAP KRT31 NOA1 MACC1 FAM133A BRD2 TRIM33 TESMIN CTSW SEMA6D HSPB2 ZDHHC9 LYZ PIGQ NHSL1 MCM3AP GLP1R RPL3 NANOS2 GLI4 CD36 CAPRIN2 SART1 MZT2B MST1R GLRX DNAH9 SACK1E PAK3 MTRF1L RNF217 FAM171B UBQLN4 SLC25A51 MAN1B1 MYO1A MAF GZF1 DELE1 PAFAH1B3 PTH1R CCDC81 SEL1L3 PIK3R3 S100Z TMEM82 IFNL3 PFAS WNK3 REG1B TNNC1 UNC13B APBA3 DPYD PDZD2 MRPS18B INF2 LTA4H OR51I2 MYO15A MBD4 WDR91 CDKN1B COX4I2 SYT11 TRIM63 SPACA1 LRRC1 UTS2 HSPB9 ARHGEF26 OPTC PDGFB DEFB116 ANXA8 CA13 WDSUB1 ANKRD6 CAND2 DOCK2 ETV7 COQ8B COL5A1 CFAP184 ASNS SPATA25 MYH13 PQBP1 LCA5 CELA2A GNB3 PDCD11 KCTD1 LAMB2 TOPAZ1 ATF7IP RALGPS2 GABRQ UFL1 ASCC2 LAG3 CFTR EPYC TMPRSS6 CEP126 CA9 SOD2 TBC1D1 GHRH RRP15 LAIR1 MMP27 QRICH2 KIF13A SCN2A CYRIB TRAPPC12 ANKHD1 OR52W1 PTK6 IGDCC4 ATP13A5 KRTAP11-1 MAPK4 COMMD10 SIGLEC1 SRSF6 KIFBP CSMD3 MAF1 CTSA YJU2B CAPN6 JMY XRCC3 PRRT1 ACVR1 MSMP SNAP47 ARHGAP44 GGT5 EXOSC5 ARHGEF10L BORCS5 TLK2 CLK3 MAMLD1 MET FAM162B CSF3 SRPX2 LRRC41 TUT7 PRSS55 CDH1 MTHFSD DSC3 TSPAN18 YIPF7 CPEB3 CDCA2 CD2BP2 CHRM3 PTCH1 LYRM4 KCND3 GSTA2 TET2 IL23R RAB23 JPH2 LSR ABCB9 PAM16 FREM3 SLC10A5 MINK1 CEP55 NLRP8 KCNV1 SEC14L4 SLC2A2 GLI2 ACACB DNASE2 CDKN2A WFDC9 KALRN SGIP1 AJAP1 CPA4 R3HDM1 SSH3 VWC2 HSPB8 NUP133 EDNRB IRAK3 FGFBP2 NECTIN4 CREB3L1 RNF38 CAPSL DNAJB6 TAS2R5 IRX4 DNAAF2 ADGRG3 VSX1 OR5K4 PFKM CNTRL VLDLR GOSR2 ARID1B S1PR3 ARMC9 SDE2 SLC5A7 G2E3 MRPL28 APOA5 ERGIC3 CDKL5 CYP27B1 FGB TRAF5 EIF3F VPS35 HIP1 APCS OR2F2 NKD2 ENTPD5 CALHM6 AKAP5 PDSS2 OR5I1 SRD5A2 ADGRE1 FKBP15 GPATCH1 MAST2 MAPK8IP2 GNGT1 ZFP37 HTR1A AGBL5 THNSL1 CNST PFKL AQP7 SNIP1 PAPPA SLC25A39 TMEM86A GPAM POLG HINT3 TJP1 ELOA DUOX1 FUCA1 TFIP11 FCGR1A IL36A CCDC178 AMHR2 CSTL1 MAP9 GPR135 HIVEP1 ITIH6 RASSF3 FIGNL1 TMEM39A NLRP4 PWP2 NCAPD2 GJC2 DAP3 TMEM160 YWHAB MGAT4B GPR55 SLC39A2 F2R LATS1 RAD1 OBP2B CBS SPG11 RAPGEF6 SLC31A1 SIGIRR ESR1 PNPLA3 GNL3 STAB2 PLA2G4F GLI3 CEP43 SYNE4 CD4 SLC5A4 H1-3 ZCCHC14 KRT26 PLXNA2 USP32 L2HGDH CABIN1 SLC7A9 NSDHL CEP85L TUBA1A CNIH4 STOML2 PDE6A CRB1 RPS19 LRTOMT SSB CSRP1 ABCB10 SLC25A4 MATN4 IGSF6 KBTBD13 NME1 GLDN DKK3 PHKB LXN LONP1 FBLIM1 HFE PCDHGB2 CASP7 NT5C TBX19 NRBP1 KCNJ1 TCOF1 PDZRN3 MX1 UHRF2 OR8U1 RBM19 PKN3 NAT8 ADIPOR2 MBL2 TLR10 KLHL33 PRSS12 TG NFE2L3 NSUN2 RHEB TBC1D2 NNT CRYZL1 KRT27 SLC22A13 SCN1A MKS1 NPC1 SLC17A8 HOXB3 TACC1 CMBL LCK RELL2 ADAM10 CES1 BTD GNGT2 BRCC3 CCK TUBA3C HEG1 KRT72 GRIK2 PLEKHA7 MTMR7 SLC12A7 CDH9 NIT2 HTR2A GRIP1 SPIRE1 CALM1 GLUD2 RPA2 ABCA13 FFAR3 CSNK1G1 CCDC15 CPNE7 INO80 EPHB4 DNER ARHGEF19 RCCD1 GNL2 AGK FRMPD1 RNASEH2B ERF TAGLN2 CCDC34 LATS2 MAN2C1 KLHL6 ZBTB16 LRRC40 CASP1 FNDC3B TNFRSF11A FAH MEGF8 MATN3 ERMAP NFKBIE OR52K1 GBGT1 DNAJC10 CRLF3 SALL3 UBOX5 RIOX1 HEPACAM SH3KBP1 TPSG1 SMTNL2 TEX26 MAP2 DLK2 PORCN MDH1B AP5M1 VANGL2 PTPRG ARHGAP31 PRKD3 RDH5 EZH2 PUSL1 TEX101 PLCB3 XAF1 PPP1R3B MRPS9 SF3B3 ZBTB14 OCRL IL12B CALCA VAX1 P2RX7 SLC5A1 MFSD6 SLC28A3 OR4A47 MLF2 DNTT VIT MAT1A SERPIND1 ITGAE DIPK1B CLEC4D SKP1 SOSTDC1 GSDMC CYP2D6 OPA1 DAB1 B3GNT8 RTEL1 GBP2 COMMD2 FRMD4A MRPS16 OR4M1 RBFA OR52B2 GOLGA5 CNTLN CDS1 UCN3 CEBPB KCNE3 GRM7 DGKZ RUBCNL VPS16 DPPA2 EN2 ROCK2 NMUR2 OR4K5 PCDHB11 MSX2 SMYD4 ADCYAP1 PACSIN2 INHBA FLT1 CHRD CCNG2 LIPJ DHRS3 OXNAD1 SULF2 CSNK1A1L HECTD1 OR2Y1 CSTA SPTLC1 RPL6 SCAP AGT FFAR1 TMPRSS4 AMDHD1 AGFG2 CPA5 MED14 WHAMM NINJ1 CD1C SNRNP48 CIMAP3 ME3 HYAL1 ACSF3 RBAK LRRN2 MAGEF1 KCNJ8 GRIN2B TXNDC9 SLC67A2 MUTYH SNX18 ANKDD1A SAXO6 ATG2A CD300E GBP5 SLC3A1 BLMH TMUB2 TBX10 ADAMTS9 MINPP1 CACNA2D4 FER1L6 PIGB CHD1 GLO1 PHF3 ITPR2 TRIM16 NOP56 IL11RA ST18 TNFSF14 KRT40 COL6A5 BMX RNF31 PACS1 ADORA3 COL5A2 CD14 SOHLH2 WSCD1 ACOT12 PHOX2A DRC5 CXCR2 MICU2 TP53RK TPX2 LARGE1 SLF1 API5 FGFR1 GTF2E1 RHBDF1 PSMB3 LLGL1 ENTR1 KCNA1 PTPN23 BCCIP NTF4 GAN LEP TDRD5 TMC3 SULT1C4 SLC1A3 DBH OR2AK2 FGF20 IRAK2 NEK3 NBEAL2 IGFBP6 GPR63 ROR2 OR4D9 P4HA3 LTBP4 BCAS1 PCDHB1 BRS3 CACNA1E LGALS8 LYPD4 ITPRID2 PCDH8 ELP2 NKAPL P2RX4 NTMT2 MYLK2 ATXN2 TIMP3 GYS2 FEZ2 RGL3 GSDMA PCDHA10 GABBR2 GNAI3 KCNG4 GLDC ODAD2 FOXD2 ADHFE1 ADD2 CYP1B1 GYS1 ENPP3 PRRX1 MED13 PRKAR1A CAMLG TGFBR1 MCM8 GRIN2A MYC TNNI3K UNC93A SESTD1 GP6 DCPS DAAM2 JMJD7 IDO1 OR4C46 ABCC12 ADAM11 TYSND1 IQCB1 SLC6A16 GNPTAB RGS7BP CCDC169 FGD5 VWA5B1 OTOP2 IDH1 MS4A5 FASTKD4 TMEM98 FILIP1 DEFB129 THADA CCR7 JUP PRDM10 LGR4 ARAF OR13G1 CEMIP2 KXD1 SPG7 KLF14 TLR6 POU4F3 HERC1 OR6C75 CATSPERG FOXG1 TENT4A DBT FUT9 KCTD7 CNOT12 OR4Q3 OR8K1 PEX2 SEL1L NOTCH1 RECK VIRMA CCSAP SLC24A5 RAI14 MAGEB1 MBTPS1 OR51D1 PHYKPL NOTCH2 FAM53C DCAF12L2 NR1I3 TMEM92 BIN1 SEMA3G MIP CTNNAL1 UMODL1 GON4L ULK2 PYROXD2 HEATR6 PUS10 FGF23 PDE6C EIF4B TACSTD2 GZMH TMPRSS3 TNRC6A GCNT4 CSRNP2 SPMIP8 NBAS VIPR2 COL5A3 FLOT2 NLRX1 PRIM1 SYNPO2 FASTKD2 ACKR5 PLCZ1 CREG2 BLTP2 AGXT PDILT MTG1 SOCS1 MB DNAI4 LRCH1 FUCA2 ANKRD55 TMIE EIF1AD RIN3 SGCB CELF5 UCHL5 DNAAF1 UFSP1 CNPY4 TAF5 DCN ABCA12 LRRK1 ADGB SYCN HLA-E SFSWAP KLHL10 LGI1 ITGA2 GEMIN8 GJB4 GATB ZC3HC1 PTCHD3 MYCT1 UQCC1 MMRN2 PDE4D LAMP1 HAVCR1 PCSK6 AIMP2 ENTREP3 TMEM88 BTBD18 GGA2 FGD3 MLC1 H2AC21 PJVK IARS1 PPP1R15A HRC DGKK PSME4 ROPN1L COMMD5 STON2 GLS KCNK16 ITSN2 PSMD9 SHISA4 TCAIM IGFBP5 FAM110D LRRN1 CABLES2 SIRT6 NSMCE1 PRSS37 PPP1R12A JCAD DR1 GAMT GPATCH8 STXBP1 ABCC4 DCLRE1A COG1 ALOX12 AURKC B4GALT2 EXO1 TANK OR11L1 GDAP2 ACTR5 TMEM223 BMP2 USPL1 EXOSC3 TRIML1 CLIC3 WDR64 GNB1L TMEM89 ZC3H4 ABHD5 GPR75 GPR39 FOXJ3 MC4R TP53TG5 JAK1 FGF5 PMS2 MUS81 ILF3 ASXL3 NADK IL1A ATOH8 EIF2B5 MYO1D PDGFRA KIRREL2 IDNK PLIN5 PABPC1L TTC31 FIBP PCDHB8 GPCPD1 CX3CL1 ABTB2 MYO1E DEPDC1B ITGA1 KHNYN PPM1K COL21A1 OLFML2B MRPL51 TADA1 OR51B2 MAPT CYP2R1 CCL3 ADD1 SOD1 KDM7A CASQ1 UGT1A1 TANC2 DEPDC1 OR51L1 BASP1 PERP NAGA MITF AKIP1 ARHGEF16 GEM AOC2 OR2A2 CRX MDC1 AQP3 CCDC70 KRTAP12-2 CCDC158 CD38 OR6M1 MYLK3 TAB3 PAICS WHRN H1-1 SOWAHA NDUFS3 SLC44A3 PARP8 GIPR TMCC3 CLEC18A GCM2 NUAK1 ING3 LRFN3 ATAD1 KCTD19 RUNDC1 COLQ GPC3 CADM3 AGGF1 ADGRD1 GALNT6 ABCE1 ANO10 COX10 OR4A15 PTGDS FOXJ2 PRKCH HADHB PCM1 MCM6 SPP2 ATRX GLP2R ATP7B RNASEH1 HUWE1 KCNK10 ROMO1 L1CAM FGF6 DNAH11 FERD3L AQP10 MSS51 TREML4 CTNNB1 DUSP5 FARP1 SEMA3C SHROOM4 CAPRIN1 DDX59 MIER2 AOPEP ODF2L IGSF21 SNX32 IL36B ATP23 MCM4 FH OTOGL SNRNP200 KIF4A CTRL RCN1 OR6C4 SLC10A1 KCNK6 EPB41L2 CAMK1G HRAS PLAAT4 FXN GABRB1 KLHL8 PLXNA3 DHX29 NCAM2 PATL2 ACTA2 GALNT13 CTIF CCDC92 BCDIN3D KCNQ2 DNAJC30 MRPS24 INPP5B CUL4A METAP1D WDR41 TTC36 NEDD9 CHST14 OR10C1 BRAF FBXO15 CCDC83 PHF20 TYW2 CDC37L1 BLTP3A THBS1 CD6 CDK3 WNT10B NDUFS5 KPNA1 OGA NUP188 MBD5 KRAS MS4A2 DOC2A LMLN MAP3K13 FLNB IL17C ACY3 NCLN BTBD19 SMARCA4 CERK RPS26 NT5E DDX24 SPINK4 EYA2 F11 SLX4 USP8 WNT9B SIAE RINT1 HNRNPH3 KIF19 NKAP METTL15 ADPRM TUBB2A XBP1 MTOR CDH2 CHRNB4 SELENON SYT5 NODAL PCED1B BBS2 INTS1 STAT4 MED23 COL14A1 CYP8B1 HKDC1 FST NLGN4X ABCC9 RCN3 FBXO4 SLC39A10 ATR ZDHHC7 CWH43 FCER1A DEPP1 OMP ATAD2 PNN SMUG1 GRIA1 KRTCAP2 RIOK2 PTCRA DMRT1 MYO9A EIF3A FMO5 OR6K6 SNX31 RBL2 PSMA1 GPR107 VWA8 IRGM HERC5 SLC25A14 OR52N2 WNT2 TMEM81 STS ANKRD37 FIG4 NPPC MOCOS MICB PGAM2 DROSHA TEX14 RBM11 PRDM1 AVL9 GTF2H2 SCG2 TPO SIX5 CMTM6 CRCT1 SINHCAF KIRREL3 TUBB8 UROD TRIOBP SUPT20H PLAT MELK SBF2 PTPRZ1 COG5 ANK1 CLEC2A METTL18 NDN SPATA18 MAP1B AMT ECM2 CHTF18 RAB18 CCL13 B3GALNT1 IER3IP1 SH3PXD2A FAM111A BUB1B SNCA MMS22L CASQ2 MPP4 GRIK5 CLDN18 FGL1 KTI12 AKAP4 CD109 OXCT1 PUS3 ADAD2 PLPPR3 GDF1 SMC6 HRH2 ACTC1 CRACDL NET1 TLK1 PRPF6 CENATAC RHPN2 MPHOSPH6 PDZD11 FCN1 CTH PCDHA7 ANKRD42 CSRNP3 SHLD2 FAM20C OR5T3 TANC1 GRID2IP MUSK PAXIP1 CCDC91 CHMP2B FLOT1 ZDHHC11B SLC2A3 MRPS11 LRRC28 CYP2C18 MRGPRF ATP13A2 ARHGAP1 ANO6 SAMD15 SLC25A22 UPF2 SPESP1 TEKT1 RALGPS1 BAZ2B GDF9 LDB1 ARHGEF6 E2F7 SCN3B PHKG2 PLD1 CHRNE RAG1 UBQLN2 FOXN3 HRH3 SLC4A5 SEMA5A MYL3 SIN3A NEK9 HOXA7 SERPINA7 TET1 SPAG1 CNTNAP5
